Paper: PMC6767581
Gene lists read by software from the paper's tables and supplementary files (Rummagene). Names were converted to human gene symbols, whatever the organism studied; row order is not kept.

Column: MNFR-63-na.nxml--HEK_Blue_cell_line_overexpressing
Caption: Specific interaction of RSs with TLRs was investigated, as previously described,2**1**  Cell seeding densities, positive controls, and final concentrations used in reporter cell stimulationsTLR2TLR3TLR4TLR5TLR7TLR8TLR9
Genes (7): TLR2 TLR3 TLR4 TLR5 TLR7 TLR8 TLR9
